Paper: PMC12355022
Source: Rummagene, which extracts columns of genes from supplementary tables. Genes are given as human symbols even where the study used another organism, and not in the table's order.

Column: CPT-118-682.nxml-Table_1-Protein
Genes (14): AOX1, UGT1A9, FMO3, CYP4F2, TPMT, UGT1A6, FMO4, CYP1B1, EPHX1, SULT1C2, FMO5, FMO1, UGT2B7, EPHX2

Column: CPT-118-682.nxml-Table_2-Protein
Genes (13): SLCO2B1, ABCC4, SLC47A2, SLC22A8, SLC22A7, SLC22A5, SLCO4C1, SLC47A1, SLC51B, SLC22A4, ABCC3, SLC51A, SLCO2A1

Column: CPT-118-682.nxml-Table_3-Protein
Genes (6): EPHX2, SULT1C2, SULT1A1, TPMT, AOX1, EPHX1

Column: CPT-118-682-s002.docx-6-Uniprot_name
Genes (15): ORM1, SCN2A, PEBP1, ALDOB, SPAG1, ACTG1, LDHB, POTEF, HBB, PGK1, IGLL5, CRYAB, HSPB1, POMC, GATM
